Paper: PMC11305850
Gene lists read by software from the paper's tables and supplementary files (Rummagene). Names were converted to human gene symbols, whatever the organism studied; row order is not kept.

Column: adr-8-adr240024-s001.pdf-1-Unnamed_0
Genes (11): AIM2, CCL2, CMA1, IL18, NLRC4, NLRP1, NLRP3, S100A8, S100A9, SPI1, TLR4
